Gene lists read by software from the paper's tables and supplementary files (Rummagene). Names were converted to human gene symbols, whatever the organism studied; row order is not kept.

Genes (170): ACAN ACSL4 ADCYAP1 ADM ALPK1 AMIGO3 ARC AREG ATF3 ATP10D BAZ1A BDNF BMP3 BRINP1 BTG2 C21orf91 C2CD4B CARTPT CCDC184 CD109 CDKN1A CFAP43 CHAC1 CHML CHRM2 CHST8 COL10A1 COQ10B CORT CREM CRHBP CSRNP1 CYSTM1 DENND2C DMXL1 DUSP1 DUSP14 DUSP4 DUSP5 EGR1 EGR2 EGR3 EGR4 ELL2 EPRS1 ERRFI1 FBXO33 FEZF2 FNDC9 FOS FOSB FOSL2 GADD45G GCH1 GEM GMEB2 GPER1 GPR22 GPR26 GPR3 GPR63 GPRC5A HCRTR2 HDAC9 HERPUD1 HSD17B12 HSPB3 HUNK HYCC2 IER2 JCAD JUNB KCNA1 KCNA4 KCNF1 KCNH8 KCNJ3 KCNJ4 KCNS2 KITLG KLF14 KLF4 KLHL4 LIPG MAFF MAML3 MBNL2 MCTP2 MEOX1 MFAP3L MLF1 MPP7 MSANTD1 MTHFD2 NAP1L5 NEFL NOP53 NPAS4 NPBWR1 NPPC NPTX2 NR4A1 NR4A2 NR4A3 NRN1 OMG OSGIN2 PALMD PAM PARD6A PAX1 PCDH20 PCDH8 PCSK1 PEG10 PER1 PER2 PGAP1 PLAGL1 PNOC POPDC1 POPDC3 POU3F1 PPP1R15A PROK2 PTGER4 PTGS2 PTHLH RAB39A RASGRP1 REL REM2 RGS2 RGS4 RHEB RNF128 SCG2 SEMA3E SERPINB2 SERTAD1 SIK1 SLC2A3 SLC40A1 SLC6A17 SLC7A1 SLITRK4 SOSTDC1 SOWAHB SPRED3 SPTY2D1 SSTR2 STAC STARD4 STC1 STC2 STK40 SULT2B1 SV2C TAC1 TACR3 TAMALIN TBC1D8B TEC TENT5A TIPARP TLL1 TNN TRIP10 WDR90 ZDBF2
Column: media-1.xlsx-S1_ARGs_Table-humanGene

Genes (5): COQ10B CYSTM1 EGR1 FOSB RASGRP1
Column: media-1.xlsx-S4_Main_Gwas_results-GeneName

Genes (16): ANKRD44 CKM CYSTM1 ERCC1 ERCC2 GIPR HBEGF KDM3B KLC3 MARK4 OPA3 PFDN1 POLR1G PPP1R13L REEP2 VASP
Column: media-1.xlsx-S4_Main_Gwas_results-GeneNotation

Genes (14): ABCA7 ADAM17 ANKH APH1B APOE BIN1 COX7C KLF16 LILRB2 NCK2 PRKD3 RASGEF1C SIGLEC11 SNX1
Column: media-1.xlsx-S5_Risk_and_protective_AD_SNPs-Risk_gene

Genes (22): ABCA7 ADAM10 APOE BIN1 CD33 CYP19A1 EXOC3L2 GAPDHS HMGCR IL16 IL6 INPP5D LDLR LIG1 LRP1B MEF2C NFIC PIN1 PLK2 RAB10 SPPL2A TOMM40
Column: media-1.xlsx-S5_Risk_and_protective_AD_SNPs-Protective_gene

Genes (87): ACAN ACSL4 ADM AMIGO3 ARC AREG ATF3 BDNF BTG2 C21orf91 CDKN1A CHST8 COQ10B CREM CSRNP1 CYSTM1 DENND2C DMXL1 DUSP1 DUSP14 DUSP4 DUSP5 EGR1 EGR2 EGR3 ELL2 EPRS1 ERCC1 ERRFI1 FBXO33 FEZF2 FOS FOSB FOSL2 GADD45G GIPR GMEB2 GPR3 GPRC5A HDAC9 IER2 JUNB KCNA1 KCNF1 KCNH8 KCNS2 KDM3B KLC3 KLF4 MAFF MARK4 NOP53 NPAS4 NPPC NPTX2 NR4A2 NR4A3 OMG OPA3 PARD6A PCDH8 PCSK1 PER1 PER2 PLAGL1 POU3F1 PPP1R13L PROK2 PTGS2 RAB39A REEP2 REL REM2 RHEB RNF128 SEMA3E SERTAD1 SIK1 SLC7A1 SPRED3 SPTY2D1 SSTR2 STARD4 STK40 TENT5A TLL1 VASP
Column: media-1.xlsx-S8_gR-NET-Hs_Centralities-Gene

Genes (78): ACAN ACSL4 ADM AMIGO3 ARC AREG ATF3 BDNF BTG2 C21orf91 CDKN1A CHST8 COQ10B CREM CSRNP1 CYSTM1 DENND2C DMXL1 DUSP1 DUSP14 DUSP4 DUSP5 EGR1 EGR2 EGR3 ELL2 EPRS1 ERRFI1 FBXO33 FEZF2 FOS FOSB FOSL2 GADD45G GMEB2 GPR3 GPRC5A HDAC9 IER2 JUNB KCNA1 KCNF1 KCNH8 KCNS2 KLF4 MAFF NOP53 NPAS4 NPPC NPTX2 NR4A2 NR4A3 OMG PARD6A PCDH8 PCSK1 PER1 PER2 PLAGL1 POU3F1 PROK2 PTGS2 RAB39A REL REM2 RHEB RNF128 SEMA3E SERTAD1 SIK1 SLC7A1 SPRED3 SPTY2D1 SSTR2 STARD4 STK40 TENT5A TLL1
Column: media-1.xlsx-S9_R-NET-Hs_centralities-Gene

Genes (57): ABCA1 ABCA7 ABI3 ACE ADAMTS1 ANKH ANKRD44 APOE APP BLNK CASS4 CKM CLU COQ10B CTSB CTSH CYSTM1 EGR1 EPDR1 ERCC1 ERCC2 FOSB FOXF1 GIPR GRN HBEGF HLA-DQA1 ICA1 INPP5D KDM3B KLC3 MAF MARK4 MS4A4A MYO15A OPA3 PFDN1 PLCG2 POLR1G PPP1R13L PRKD3 PTK2B RBCK1 REEP2 SLC24A4 SNX1 SORT1 SPI1 TMEM106B TPCN1 TREM2 TREML2 UMAD1 UNC5CL VASP WDR12 WNT3
Column: media-1.xlsx-S10_AD_atlas_centralities-Gene

Paper: PMC10996630
